Source: Rummagene, which extracts columns of genes from supplementary tables. Genes are given as human symbols even where the study used another organism, and not in the table's order.

Genes (9): AURKA, CENPA, EXO1, HJURP, HSPA1L, PLK1, PSRC1, SACK1D, TOP2A
Column: v1.xml-Table_1-Gene_symbol; v1.xml-Table_2-Gene_symbol; v1.xml-Table_3-Gene_symbol

Genes (18): ARL6IP1, AURKA, CCNF, CDCA8, DEPDC1, DTL, EXO1, FAM111B, GTSE1, HJURP, KIF23, PLK1, PSRC1, RRM2, RUMY2, SACK1D, TOP2A, UBE2C
Column: v1.xml-Table_4-Gene_symbol

Genes (8): AURKA, EXO1, HJURP, HSPA1L, PLK1, PSRC1, SACK1D, TOP2A
Column: v1.xml-Table_5-Gene

Paper: PMC3143236
